Paper: PMC6879610
Gene lists read by software from the paper's tables and supplementary files (Rummagene). Names were converted to human gene symbols, whatever the organism studied; row order is not kept.

Column: 41467_2019_12973_MOESM4_ESM.xlsx-Figure_2C-H4K3-Sensor_Location
Genes (5): C2 C3 C4A C5 C6
